Paper: PMC9277483
Gene lists read by software from the paper's tables and supplementary files (Rummagene). Names were converted to human gene symbols, whatever the organism studied; row order is not kept.

Column: DataSheet7.docx-0-
Caption: Click here for additional data file
Genes (233): ABCB1, ACACA, ACE, ACLY, ACO2, AFP, AHR, AKT1, ALB, ALDOA, ALOX5, APC, APOE, AR, ATF3, ATG7, ATM, AURKA, AURKB, AXIN1, BAK1, BBC3, BCL2, BCL2L1, BID, BIRC5, CAPG, CASP8, CAT, CBR1, CCL3, CCN1, CCN2, CCNB1, CCND1, CCNE1, CCR4, CDC20, CDH1, CDK1, CDKN1A, CDKN1B, CDKN2A, CEBPA, CEBPB, CES1, CHEK2, CKB, COL4A2, CREBBP, CRP, CTNNB1, CTSD, CXCL1, CXCL12, CXCL14, CXCL8, CYP17A1, CYP1A1, CYP1A2, CYP1B1, CYP24A1, CYP2E1, DCN, DNMT3A, E2F1, E2F5, EGF, EGFR, EGR1, ENO1, EP300, EPHX1, ERBB2, ERBB3, ERCC1, ESR1, F2, FANCD2, FANCI, FAS, FASLG, FASN, FDFT1, FGFR2, FOS, FOSL2, FOXA1, GCLC, GDF15, GJA1, GLI1, GPER1, GPX1, GSTM1, GSTP1, HAMP, HEBP2, HES1, HGF, HIF1A, HMGCR, HNRNPA1, HSPA5, HSPB1, ID2, ID3, IFNA1, IFNG, IGF1, IGF1R, IGF2, IKBKG, IL10, IL12A, IL12B, IL1B, IL2, IL6, IL6R, IRS1, IRS2, ITGB1, JAK2, JUN, JUNB, JUND, KDR, KEAP1, KIT, KRAS, KRT18, MAP2K1, MAPK14, MAPK3, MAPT, MCL1, MCM2, MDM2, MECP2, MET, MKI67, MMP1, MMP10, MMP14, MPO, MS4A1, MT1A, MT2A, MTOR, MVK, MYC, NFE2L2, NFKBIA, NFYA, NME1, NOS2, NPPA, NQO1, OAT, OGG1, OSMR, PARP1, PCK1, PCNA, PDGFB, PDIA3, PGD, PHB1, PIK3CA, PLK1, PPARG, PRDX6, PRKCE, PRKN, PTEN, PTGS2, PTHLH, PTK2, PTPRO, RAC1, RAF1, RARA, RB1, RIMS2, RPS6, SCD, SERPINE1, SFXN1, SHH, SLC11A2, SLC2A1, SLC2A2, SLC3A2, SOCS3, SOD1, SOD2, SOX2, SOX9, SPP1, SQLE, SREBF1, SREBF2, SRM, STAT1, STAT3, STAT4, STAT5A, STK11, TALDO1, TERT, TF, TFPI2, TFRC, TGFB1, TGFBR2, TH, THY1, TLR4, TNF, TNFRSF10B, TNFSF10, TOP2A, TP53, TSC2, TYMS, UBE2C, VCAM1, VEGFA, VHL, WT1, XRCC5, XRCC6
